Source: Rummagene, which extracts columns of genes from supplementary tables. Genes are given as human symbols even where the study used another organism, and not in the table's order.

Genes (299): AARS1, ABCD3, ACP1, ACSL3, ACSL5, ACTBL2, ACTG1, ACTL8, ACTR2, ACTR3, AFG3L2, AGPS, AHCY, AKAP8, ALDH1A1, ALDH1B1, ALDH2, ALYREF, ANKRD40, AP1M2, AP2A1, AP2A2, AP2B1, AP2M1, ARPC1B, ARPC2, ARPC3, ARPC5, ARPC5L, ATAD3A, ATAD3B, ATL3, ATP5F1A, BMP2K, C1QBP, CAD, CALCOCO1, CALCOCO2, CAND1, CAPZA1, CAPZA2, CAPZB, CCT2, CCT3, CCT4, CCT5, CCT6A, CCT8, CDH1, CFL1, CGN, CLINT1, CLPX, CLTA, CLTB, COMT, COPB1, COPG1, CSE1L, CTNNA1, CTNNB1, CTNND1, CTTN, DAB2, DAPK3, DBN1, DCAF7, DDOST, DDX1, DDX17, DHX15, DNAJA1, DOCK7, DOCK8, DSG2, DYNC1H1, DYNLL1, EEF1D, EEF1G, EEF2, EFHD1, EFTUD2, EIF3F, EIF6, EPN1, EPRS1, EPS15, FBL, FCHO2, FLII, FLNA, FLOT1, FLOT2, FUBP3, GAK, GALK1, GAPDH, GCN1, GFPT1, GLDC, GNAS, GNB1, GSN, GTF3C5, GTSE1, HDHD5, HNRNPA0, HNRNPA3, HNRNPC, HNRNPM, HNRNPU, HNRNPUL1, HSD17B10, HSP90AB1, HSPB1, HSPD1, HSPH1, IARS1, IGF2BP1, IGF2BP3, IPO9, IQGAP1, JUP, KHSRP, KPNB1, L2HGDH, LARP4, LCP1, LGALS3, LIMA1, LRCH1, LRCH3, LRPPRC, LRRFIP2, LUZP1, LYN, LZTS3, MAPK1, MATR3, MCM3, MCM4, MCM7, MMS19, MSH2, MTHFD1, MYH10, MYH14, MYH9, MYL4, MYL6, MYL6B, MYO18A, MYO1B, MYO1C, MYO1D, MYO5A, MYO5B, MYO5C, N4BP2, NCLN, NLRP2, NONO, NPEPPS, NPM1, NSUN2, NUCLEOLIN, OSBPL3, OSBPL8, P4HA2, PABPC1, PAICS, PAWR, PCK2, PCMT1, PCNA, PDHB, PFKP, PGAM5, PHB1, PHB2, PHGDH, PICALM, PIK3C2A, PKP3, PLEKHG3, PPM1G, PPP1CA, PPP1CB, PPP1R12A, PPP1R9B, PRDX1, PRDX2, PRDX6, PRKAR2A, PRKDC, PRRC2B, PRSS8, PSMC2, PSMC3, PSMC4, PSMC5, PSMC6, PSMD1, PSMD2, PSMD4, PSMD5, PTBP1, RACK1, RAI14, RARS1, RBM39, RBM4, RBPMS, RPIA, RPL10A, RPL11, RPL23, RPL27, RPL27A, RPL7, RPL7A, RPLP1, RPN1, RPS11, RPS13, RPS14, RPS15A, RPS17, RPS2, RPS20, RPS3, RPS3A, RPS4X, RPS5, RPS6, RPS7, RPS8, RPSA, RTCB, RTRAF, RUVBL1, RUVBL2, SACK1B, SACK1H, SEC13, SEC23A, SEC23B, SEC24A, SEC24B, SEC24C, SERBP1, SF1, SGPL1, SLC25A1, SLC25A11, SLC25A12, SLC25A13, SLC25A5, SLC3A2, SNW1, SPECC1, SPTBN1, SPTLC2, SQSTM1, SRPRB, SSH1, SSR4, STAT1, STOML2, STRAP, SVIL, TAF15, TCP1, TFCP2, TIMM50, TMOD1, TMOD3, TMPO, TOM1, TOM1L2, TPM1, TPM3, TPM4, TRIM21, TRIM28, TRIOBP, TUBA4A, TUBB, TUBB4B, TUFM, TXN, UBA1, UGDH, USP7, VIL1, XPO1, XRCC6, YES1, YWHAE
Column: mmc1.xlsx-Caco2-IP1-Potential_FACI_interactors_in_CACO2_cells_identified_by_the_first_run_of_AP-MS_experiment_CACO2-IP1

Genes (202): ABCD3, ACP1, ACTL8, AHCY, AHSA1, AIF1L, AKAP8, AKAP8L, ALDH1B1, AP1B1, AP1M2, AP2A1, AP2A2, AP2B1, AP2M1, ATAD3A, ATAD3B, ATP5F1A, ATP5F1B, ATP5F1C, ATP5PO, BMP2K, C1QBP, CAD, CALCOCO1, CAPN6, CCT2, CCT4, CCT5, CCT6A, CCT8, CDH1, CFL1, CLINT1, CLTB, COMT, CTNNA1, DAB2, DCAF7, DDX1, DDX5, DHX15, DNAJA1, DSP, EEF1G, EEF2, ELAVL1, EMD, ENDOG, EPB41L5, EPN1, EPS15, FARSA, FBL, FCHO2, FLNA, FMR1, FUBP3, FXR1, GAK, GAPDH, GFPT1, GLDC, GRB2, GSTP1, H4C1, HNRNPA0, HNRNPA2B1, HNRNPF, HNRNPH1, HNRNPH2, HNRNPK, HNRNPL, HNRNPM, HNRNPU, HNRNPUL1, HSDL2, HSP90AB1, HSPA5, HSPA8, HSPA9, HSPH1, IDH1, IGF2BP3, ILF2, IMMT, IMPDH2, IPO9, IQGAP1, KRT18, LARP4, LRRC1, LUZP1, MAP7, MATR3, MCCC2, MCM3, MCM4, MCM5, MCM6, MCM7, MGST3, MTHFD1, MYH14, NONO, NPEPPS, NSUN2, NUCLEOLIN, OSBPL8, PABPC1, PAICS, PCBP1, PCNA, PFDN5, PFKP, PGAM5, PHB1, PHGDH, PICALM, PIK3C2A, PKP2, PKP3, PLEC, PLEKHG3, PPIA, PPP1R12A, PSMC3, PSMC4, PTBP1, RACK1, RAI14, RBM14, RBM39, RBM7, RBPMS, RCN2, RPIA, RPL21, RPL23, RPL9, RPN1, RPS12, RPS14, RPS15, RPS15A, RPS16, RPS17, RPS2, RPS25, RPS3, RPS3A, RPS5, RPS7, RPSA, RTCB, RUVBL1, SACK1B, SACK1H, SEC13, SEC23A, SEC23B, SEC24A, SEC24B, SEC24C, SERPINB3, SF1, SIPA1L3, SLC25A1, SLC25A11, SLC25A12, SLC25A13, SLC25A5, SLC3A2, SNRPD3, SNX8, SSR4, STOML2, STRAP, SVIL, TCP1, TFG, TIMM50, TMEM33, TMPO, TOLLIP, TOM1, TPM3, TRIM21, TRIM27, TRIM28, TUBB, TUBB4B, TUBB6, TUFM, TXN, UQCRC2, USP7, VDAC2, XPO1, YWHAE, YWHAQ, ZBTB2
Column: mmc1.xlsx-Caco2-IP2-Potential_FACI_interactors_in_CACO2_cells_identified_by_the_second_run_of_AP-MS_experiment_CACO2-IP2

Genes (70): ACP1, ACTR3, ARPC3, ARPC4, ATP5F1B, ATXN2L, BCLAF1, C1QBP, CHCHD3, CKAP4, CNNM4, CTNNA1, CTPS1, CTSC, DBN1, ENO1, ERH, G3BP1, GPKOW, HNRNPA1, HNRNPA2B1, HSPB1, IGF2BP2, IMMT, KIF23, LENG8, LMNA, LMNB2, MCM3, MLF2, MRPL16, MRPL57, MYH10, MYH9, MYO1B, MYO1C, MYO1D, PCBP2, PCMT1, PHB1, PHB2, PKP4, PLEC, PPIA, PPIL2, PSMB5, PSMD2, RACGAP1, RBPMS, RPS15A, RPS2, RPS28, S100A8, S100A9, SAMM50, SDF4, SLC1A5, SLC25A3, SPICE1, TECR, TKT, TRIM21, TRIM71, TUBB, TUBB6, VCP, VIL1, YBX3, YME1L1, ZFR
Column: mmc1.xlsx-Caco2-IP3-Potential_FACI_interactors_in_CACO2_cells_identified_by_the_third_run_of_AP-MS_experiment_CACO2-IP3

Genes (153): ABCD3, ACP1, ACTL8, ACTR3, AHCY, AKAP8, ALDH1B1, AP1M2, AP2A1, AP2A2, AP2B1, AP2M1, ARPC3, ATAD3A, ATAD3B, ATP5F1A, ATP5F1B, BMP2K, C1QBP, CAD, CALCOCO1, CCT2, CCT4, CCT5, CCT6A, CCT8, CDH1, CFL1, CLINT1, CLTB, COMT, CTNNA1, DAB2, DBN1, DCAF7, DDX1, DHX15, DNAJA1, EEF1G, EEF2, EPN1, EPS15, FBL, FCHO2, FLNA, FUBP3, GAK, GAPDH, GFPT1, GLDC, HNRNPA0, HNRNPA2B1, HNRNPM, HNRNPU, HNRNPUL1, HSP90AB1, HSPB1, HSPH1, IGF2BP3, IMMT, IPO9, IQGAP1, LARP4, LUZP1, MATR3, MCM3, MCM4, MCM7, MTHFD1, MYH10, MYH14, MYH9, MYO1B, MYO1C, MYO1D, NONO, NPEPPS, NSUN2, NUCLEOLIN, OSBPL8, PABPC1, PAICS, PCMT1, PCNA, PFKP, PGAM5, PHB1, PHB2, PHGDH, PICALM, PIK3C2A, PKP3, PLEC, PLEKHG3, PPIA, PPP1R12A, PSMC3, PSMC4, PSMD2, PTBP1, RACK1, RAI14, RBM39, RBPMS, RPIA, RPL23, RPN1, RPS14, RPS15A, RPS17, RPS2, RPS3, RPS3A, RPS5, RPS7, RPSA, RTCB, RUVBL1, SACK1B, SACK1H, SEC13, SEC23A, SEC23B, SEC24A, SEC24B, SEC24C, SF1, SLC25A1, SLC25A11, SLC25A12, SLC25A13, SLC25A5, SLC3A2, SSR4, STOML2, STRAP, SVIL, TCP1, TIMM50, TMPO, TOM1, TPM3, TRIM21, TRIM28, TUBB, TUBB4B, TUBB6, TUFM, TXN, USP7, VIL1, XPO1, YWHAE
Column: mmc2.xlsx-Caco2-FACI_interactors_and_in_Caco2

Paper: PMC12302249
